Paper: PMC11978299
Gene lists read by software from the paper's tables and supplementary files (Rummagene). Names were converted to human gene symbols, whatever the organism studied; row order is not kept.

Column: elife-98166-supp3.xlsx-Overlapped_genes_with_Yang-Supplementary_file_3b_Overlapped_genes_with_Yang_et_al
Genes (1577): AAAS AAR2 AARS1 AATF ABHD14A ABHD14B ABHD17A ABHD3 ACACB ACAD10 ACAP3 ACLY ACOT1 ACOT2 ACOT8 ACTB ACTG1 ACTN4 ACTR10 ACTR2 ACVR2A ADAM15 ADAR ADCY9 ADGRB1 ADNP ADRM1 AGAP1 AGAP3 AGPS AGRN AHDC1 AHNAK AHRR AIG1 AIP AJUBA AKAP12 AKAP8 AKIRIN1 AKNA AKR7A2 AKT2 ALDH16A1 ALDH18A1 ALDH5A1 ALDOA ALG1 ALG3 ALYREF AMBRA1 AMFR AMH ANAPC5 ANKH ANKHD1 ANKRD10 ANKRD11 ANKRD17 ANKRD9 ANO6 ANXA2 ANXA5 AP2A2 AP2M1 AP2S1 AP3D1 AP5B1 AP5Z1 APAF1 APEH APLP1 APLP2 APRT ARAF ARAP1 ARF1 ARHGAP11A ARHGAP33 ARHGDIA ARHGEF11 ARHGEF12 ARID1A ARID1B ARL4D ARMH3 ARPC1A ARPC1B ARPC5L ARPIN-AP3S2 ARRB2 ASAP2 ASB6 ASPNAT ASS1 ATAD2 ATAT1 ATF4 ATG13 ATG14 ATG2A ATG4D ATMIN ATN1 ATP13A2 ATP1B3 ATP5F1B ATP5F1D ATP5F1E ATP5MF-PTCD1 ATP6AP2 ATP6V0B ATP6V0C ATP6V0E1 ATXN2L AUP1 AVPI1 B3GALNT2 B4GALT3 BAG6 BAP1 BAX BBS4 BCAP31 BCAR1 BCL7C BCOR BFAR BMP1 BMP2 BMP8B BMS1 BNIP3 BORCS8-MEF2B BRAT1 BRCA1 BRD2 BRD4 BRI3BP BRSK2 BTBD2 BUB3 C1QL1 C1orf122 C4A C6orf136 C6orf62 C9orf78 CABIN1 CABLES1 CALR CALU CAMK2N1 CAMKK2 CAMSAP1 CAMTA1 CAPN7 CAPZB CARM1 CASKIN2 CBARP CC2D1B CCDC51 CCN1 CCND1 CCNL2 CCNY CCT3 CCT5 CCT6A CD151 CD55 CD9 CDC42EP1 CDC42EP2 CDC42EP4 CDH2 CDH23 CDIP1 CDIPT CDK1 CDK12 CDK13 CDK5RAP3 CDKN2A CDT1 CDV3 CEBPB CELSR3 CENPB CENPV CEP104 CEP170B CEP350 CERCAM CERK CFD CFL1 CHCHD10 CHCHD3 CHD3 CHP1 CHPF CHST3 CHTOP CIC CILK1 CINP CITED2 CKAP5 CKB CKS1B CLCN7 CLIC1 CLK2 CLPP CLPTM1 CLTA CLTC CLU CLUH CNBP CNN2 CNNM3 CNOT1 CNOT3 CNTROB COA4 COG8 COL18A1 COL4A1 COL4A2 COL4A5 COLGALT1 COMMD4 COPS5 COPS6 COPS7A COQ10A COQ6 COQ8B COTL1 COX4I1 COX5B COX6B1 CPE CPSF1 CPSF4 CPT1A CRAMP1 CREB3L2 CREBBP CREG1 CRKL CRTAP CRTC3 CRY1 CS CSNK1D CSNK1E CSNK1G2 CTBP1 CTDSP2 CTNNB1 CTNNBL1 CTSB CTSD CTU2 CUEDC1 CUL9 CUX1 CYB561 CYLD CYTH1 DAGLA DBF4B DBI DBNL DCAF10 DCAF12 DCBLD1 DCTN1 DCXR DDA1 DDB1 DDOST DDR1 DDX1 DDX17 DDX19A DDX20 DDX39A DDX3X DDX46 DDX52 DDX56 DDX59 DEAF1 DENND10 DENND4B DESI1 DGKD DGKZ DHCR24 DHFR DHRS3 DHTKD1 DHX16 DHX30 DHX33 DHX8 DLAT DLD DLST DMAC2 DMD DNA2 DNAH14 DNAJC10 DNAJC14 DNAJC21 DNAJC30 DNAJC7 DNM2 DNMT3B DOHH DOLK DPP9 DTX2 DUSP5 DUSP9 DVL1 DYM DYNC1H1 E2F3 E2F4 E2F5 E2F8 ECE1 ECH1 ECHS1 ECI1 ECI2 EED EEF1A2 EEF1B2 EEF1D EEF1G EFNB1 EFR3A EGLN1 EHBP1L1 EHD4 EHMT1 EI24 EIF1 EIF2AK1 EIF2AK4 EIF2B5 EIF2S2 EIF2S3 EIF3B EIF3C EIF3CL EIF3L EIF3M EIF4A1 EIF4G2 EIF5A ELAC2 ELK1 ELOB ELOVL1 EMC1 EML3 ENO1 ENTPD4 ENTR1 EP400 EPAS1 EPB41L4B EPHB4 EPN2 EPOP EPPK1 EPRS1 ERCC2 ERFE ERGIC1 ERGIC3 ERH ESPL1 ESYT2 ETF1 ETHE1 ETS2 EWSR1 EXO1 EXOC3 EXOC6 EXOC7 EXTL3 EYA3 EYA4 EZR F11R FAABTP FADS1 FADS2 FADS3 FAF1 FAF2 FAHD1 FAM107B FAM120AOS FAM162A FAM168B FAM20B FAM217B FAM3A FANCD2 FANCI FARP1 FARP2 FASN FASTK FASTKD4 FAU FBLN1 FBN2 FBXL14 FBXL18 FBXL6 FBXO22 FBXW5 FBXW9 FERMT2 FGD1 FGFR4 FGFRL1 FIBP FIG4 FKBP10 FLAD1 FLCN FLII FLNA FLNB FLOT1 FMC1-LUC7L2 FOCAD FOXK1 FOXO1 FOXRED2 FSTL3 FTL FUOM FURIN G6PD GAA GABARAPL1 GALE GALM GALNS GANAB GAPDH GATA4 GATA6 GATD1 GBF1 GCDH GCN1 GDF1 GEMIN5 GET3 GFUS GGT7 GHITM GID8 GIGYF1 GIPC1 GJC1 GLB1 GLCCI1 GLMP GMPS GNAI1 GNAS GNB5 GNE GNPAT GOLPH3 GORASP1 GORASP2 GOT2 GPAA1 GPATCH1 GPC1 GPCPD1 GPI GPR108 GPR137 GPX1 GPX4 GRB2 GRIN2D GRK6 GRN GSK3A GSTCD GSTM3 GSTZ1 GTF2I GTF2IRD1 GTPBP1 GTPBP6 GTSE1 GUSB GYPC H1-0 H1-2 H2AC19 H2BC17 H3-3B HACE1 HADHB HARS1 HCFC1 HCN2 HDAC2 HDDC3 HDGF HDHD5 HDLBP HEATR6 HECTD1 HECTD4 HEXB HIKESHI HINT1 HINT2 HK2 HMG20B HMGA1 HMGN2 HNRNPA0 HNRNPA1 HNRNPA1L2 HNRNPC HNRNPD HNRNPF HNRNPH1 HNRNPK HNRNPM HNRNPUL1 HOXC9 HPRT1 HSD17B14 HSF1 HSP90AB1 HSP90B1 HSPA5 HSPB1 HUWE1 HYI HYOU1 IARS1 IARS2 ID1 IDH1 IDS IER5L IFITM1 IFRD2 IGF1R IGF2R IL6ST IMPDH1 IMPDH2 INF2 INO80 INO80E INPP4A INPPL1 INSIG1 INTS1 INTS14 INTS3 IP6K1 IPO5 IQGAP3 IQSEC1 IRAK1 IRF2BP2 IRF2BPL ISCA1 ISG15 ITGB1 ITGB1BP1 ITM2B ITPR3 ITPRID2 JAG2 JARID2 JOSD1 JTB JUNB JUND KANK2 KAT8 KATNB1 KBTBD2 KCTD1 KCTD15 KCTD2 KCTD3 KDELR1 KDM2A KHSRP KIAA0319L KIAA1191 KIF1B KIF26A KIF2C KIF5B KLC2 KLC3 KLF5 KLHDC2 KLHL12 KLHL25 KLHL29 KMT5A KPNB1 KRT18 KRT8 KTN1 KXD1 LAMA5 LAMB1 LAMC1 LAMTOR1 LARP1 LARP4B LARS2 LASP1 LDHB LEMD2 LETM1 LGALS3BP LGR4 LHPP LIFR LIMK2 LLGL1 LLGL2 LMAN1 LMAN2 LMNA LMO4 LONP1 LONP2 LOXL2 LRFN4 LRP1 LRP11 LRP4 LRP5 LRP8 LRPPRC LRRC42 LRRC58 LRSAM1 LSM14A LSM4 LTBP3 LTBP4 LY6E LY6G5B LZTS2 M6PR MACF1 MACROH2A1 MAD2L1 MAEA MAF1 MAGI3 MAN1B1 MAN2B1 MAN2C1 MANBAL MAP2K1 MAP2K5 MAP3K20 MAPK3 MAPK8IP1 MAPK8IP3 MAPKAP1 MARK4 MAT2A MAU2 MAVS MAZ MBD2 MBTPS2 MCAM MCFD2 MCM2 MCM3AP MCM6 MCM7 MCOLN1 MDH2 MDM4 MEAF6 MED10 MED12 MED13 MED24 MEGF8 MESD MET METAP2 METRN METTL16 METTL3 MFN2 MFSD1 MFSD12 MFSD2A MGAT1 MGAT2 MGAT4B MGAT5 MIA3 MIB1 MIB2 MICAL3 MICOS13 MICU1 MICU2 MID1IP1 MIDN MIF MINK1 MKRN1 MLLT3 MLLT6 MLST8 MMP15 MMS19 MOB3A MOCOS MON1A MON2 MOV10 MPRIP MPST MROH1 MRPL12 MRPL17 MRPL23 MRPL24 MRPL3 MRPL34 MRPL46 MRPL53 MRPS11 MRPS15 MRPS16 MRPS17 MRPS2 MRPS22 MRPS25 MRPS7 MRTFA MSL1 MSN MSTO1 MTAP MTCH1 MTCL1 MTFP1 MTG1 MTHFD1L MTHFD2 MTR MTRFR MTSS2 MUS81 MVB12A MVD MVP MXRA7 MYBL2 MYG1 MYH3 MYH9 MYO10 MYO18A MYO1E MYPOP NAA10 NAA35 NAA60 NAAA NABP2 NADSYN1 NAP1L1 NAP1L4 NAPRT NBEAL1 NBEAL2 NBR1 NCAPD2 NCDN NCKIPSD NCOR1 NCOR2 NDUFA12 NDUFA8 NDUFAF8 NDUFB10 NDUFB11 NDUFB7 NDUFB8 NDUFB9 NDUFS3 NDUFS8 NDUFV1 NECAP2 NECTIN2 NEDD4L NEK4 NEK7 NELFB NELFCD NELFE NETO2 NEU1 NF2 NFE2L1 NFIC NFYA NFYB NHSL3 NIBAN2 NID2 NIPSNAP1 NIT1 NME1 NOC2L NOL7 NOL8 NOMO2 NOTCH1 NPAS1 NPAS2 NPC2 NPLOC4 NR2C2 NR3C1 NRARP NSD1 NSUN2 NT5C3B NT5DC2 NUCB1 NUDT19 NUDT21 NUDT5 NUP188 NUP205 NUP210 NUP43 NUTF2 NVL NXF1 OCEL1 ODC1 ORMDL3 OSBPL8 OSGIN2 OTUD5 OXA1L OXLD1 OXSR1 P3H1 P4HB PABIR2 PABPC1 PABPC4 PABPN1 PACS2 PAGR1 PAIP1 PAK2 PAM PAM16 PAN3 PAQR6 PARD3 PARP6 PATJ PAWR PAXX PC PCBP2 PCED1A PCK2 PCM1 PCNT PCNX3 PCOLCE PCSK6 PCSK7 PDAP1 PDCD6 PDE7A PDHB PDIA3 PDIA4 PDLIM7 PDS5A PDXK PDZD8 PEA15 PEF1 PELP1 PET100 PEX26 PFDN1 PFDN2 PFDN4 PFKM PFN1 PGAM1 PGAP2 PGK1 PHAX PHB2 PHF14 PHF19 PHF5A PHF8 PHGDH PHLDA3 PHYHD1 PI4K2B PI4KA PIEZO1 PIGG PIGO PIGQ PIH1D1 PIK3R2 PIKFYVE PIM1 PIM3 PIP4K2B PIP4P1 PITPNM1 PJA1 PKDCC PKM PLAT PLAUR PLCD3 PLCG1 PLD3 PLEC PLEKHG4 PLEKHH3 PLEKHO1 PLIN3 PLOD2 PLOD3 PLXNA1 PLXNA3 PLXNB2 PLXND1 PMEPA1 PNKD PNPLA2 POFUT1 POFUT2 POLD2 POLE POLE3 POLM POLQ POLR2B POLR3E POMT2 PPDPF PPIB PPIC PPIE PPIF PPM1F PPM1G PPME1 PPP1CA PPP1CB PPP1R10 PPP1R13L PPP1R14B PPP1R26 PPP1R35 PPP1R37 PPP2CA PPP2R3B PPP2R5B PPP2R5C PPP2R5D PPP6R1 PRADC1 PRDM4 PRDX3 PRDX5 PRDX6 PRICKLE3 PRKCA PRKCZ PRKDC PRMT5 PRNP PROSER1 PRPF40B PRRC2A PRUNE1 PSAP PSIP1 PSMA6 PSMB1 PSMB3 PSMB5 PSMD2 PSMD3 PSMD4 PSMD8 PSME3 PSPH PTBP1 PTEN PTGES2 PTGES3 PTMA PTMS PTP4A1 PTPN11 PTPN13 PTPN4 PTPRF PTPRK PTTG1IP PUF60 PVR PWP2 PXDN PXN QKI QPCTL QSOX1 QSOX2 R3HDM4 RAB11FIP3 RAB11FIP5 RAB1B RAB2B RABGGTB RABL6 RACK1 RAD21 RAD23A RADIL RALA RALY RANBP9 RAPGEF1 RASEF RAVER1 RB1CC1 RBBP8 RBL1 RBM14 RBM15B RBM27 RBM38 RBSN RCC1 RCC1L RCC2 RCCD1 RCN1 RCOR1 REEP4 REEP6 REPIN1 RERE RFC2 RFT1 RFX1 RFX2 RFX5 RGMB RHBDD1 RHOA RHOB RHOBTB3 RHOF RHOT2 RIPOR1 RMI2 RMND5B RNASEH2A RNF11 RNF115 RNF126 RNF130 RNF138 RNF167 RNF169 RNF213 RNF4 ROCK1 RPL11 RPL12 RPL13 RPL14 RPL15 RPL18A RPL23A RPL26 RPL26L1 RPL27 RPL27A RPL28 RPL29 RPL3 RPL30 RPL31 RPL32 RPL35 RPL36 RPL37 RPL38 RPL4 RPL5 RPL6 RPL7 RPL7A RPL8 RPRD2 RPS10 RPS11 RPS13 RPS15 RPS17 RPS19 RPS2 RPS20 RPS23 RPS25 RPS27L RPS28 RPS29 RPS3 RPS5 RPS6 RPS6KB2 RPS7 RPS9 RPSA RPSA2 RRAS RRAS2 RREB1 RRP12 RTN3 RXRB RXYLT1 RYK S100A10 SAFB2 SAMD1 SAMD11 SAPCD2 SARM1 SART1 SATB2 SCAI SCAP SCARB1 SCD SCMH1 SCO1 SCRIB SCYL1 SDF4 SDHA SDHAF1 SDHC SEC11A SEC13 SEC16A SEC24B SEC24C SEC31A SELENOI SELENOW SEMA4D SERBP1 SERINC3 SERP1 SERPINB6 SERPINH1 SESN3 SET SETD1A SEZ6L2 SF1 SF3B1 SF3B2 SF3B5 SFI1 SFPQ SFXN1 SFXN3 SGPP1 SGTB SH3BP5 SH3KBP1 SH3PXD2A SHB SHC1 SHCBP1 SHMT2 SHPK SHTN1 SIK1 SINHCAF SKIC8 SKP1 SLAIN2 SLC1A5 SLC25A23 SLC25A39 SLC25A6 SLC27A4 SLC2A11 SLC35A4 SLC35B4 SLC35C1 SLC35F5 SLC35F6 SLC35H1 SLC39A1 SLC39A14 SLC3A2 SLC46A1 SLC4A1AP SLC4A2 SLC6A8 SLC7A5 SLX4 SMAD3 SMARCA4 SMARCB1 SMARCD2 SMC1A SMG1 SMG5 SMOX SNRNP200 SNRPB SNRPD1 SNRPE SNRPG SNTA1 SNX15 SNX17 SNX18 SP3 SPAST SPATA2L SPATC1L SPEN SPG7 SPHK1 SPINDOC SPIRE2 SPNS1 SPPL2B SPPL3 SPTBN1 SPTBN2 SPTBN4 SQSTM1 SRP68 SRP9 SRPRB SRRT SRSF1 SRSF11 SRSF5 SRSF6 SRSF7 SS18L1 SS18L2 SSBP4 SSR1 SSR3 SSR4 SSRP1 ST6GALNAC4 STAT5B STAU1 STC2 STEEP1 STIP1 STK32C STRAP STRN4 STT3B STUB1 STX12 STX16 STXBP3 SUDS3 SULF2 SUMF2 SUMO1 SUPT6H SUPT7L SYAP1 SYNE2 SYNRG SYT7 SYVN1 TACO1 TADA3 TAF10 TAF13 TAF15 TAF1C TAF4 TAF7 TAGLN2 TALDO1 TAOK2 TAP1 TAP2 TARBP2 TARDBP TARS1 TBC1D12 TBC1D4 TBCA TBKBP1 TBL1X TBX1 TCF25 TCF3 TCFL5 TCOF1 TCP1 TCP11L1 TDRKH TEAD1 TECPR1 TECR TENT4A TERF1 TESK2 TFDP1 TFRC TGFB1 TGIF1 TGOLN2 THAP11 THAP12 THEM4 THOC7 THOP1 TICRR TIMCC TIMM8A TIPIN TJAP1 TK1 TKFC TLE2 TLE3 TLE5 TLNRD1 TM9SF4 TMED9 TMEM106C TMEM109 TMEM115 TMEM127 TMEM131 TMEM160 TMEM165 TMEM201 TMEM205 TMEM209 TMEM219 TMEM245 TMEM43 TMEM64 TMEM98 TMPO TMSB10 TNFRSF1A TNKS2 TNPO1 TNRC6A TOB1 TOMM20 TOP1MT TOP2A TOP3A TPM1 TPM3 TPP2 TPRN TRAF4 TRAF7 TRAM1 TRAP1 TRAPPC5 TRIB3 TRIM24 TRIM28 TRIM37 TRIM8 TRIO TRIP6 TRMT1 TRPT1 TSC22D1 TSG101 TSN TSPAN4 TSPO TTL TTLL5 TTYH3 TUBA1B TUBA4A TUBB TUBB4B TUBGCP2 TUBGCP6 TUFM TXN TXN2 TXNDC5 TXNRD1 TYSND1 U2AF2 UBA1 UBALD1 UBB UBE2Q2 UBE2S UBE2Z UBE3C UBL7 UBQLN4 UBR4 UBXN2A UBXN6 UCP2 UFD1 UGGT1 UHRF1 UHRF2 UIMC1 ULK2 UNC119 UNC5B UNK UNKL UPF1 UQCRB UQCRFS1 URI1 URM1 USF2 USP11 USP15 USP19 USP22 USP24 USP34 USP48 USP5 UVRAG VARS1 VASP VAT1 VCL VPS25 VPS26B VPS35 VPS4A WARS1 WASL WDR13 WDR27 WDR45 WDR45B WDR90 WIZ WNK1 WRAP73 XBP1 XPO5 XRCC1 XRCC5 XRCC6 XYLT2 YAP1 YARS1 YBX3 YIPF4 YJU2B YTHDC2 YTHDF1 YWHAE YWHAZ YY1 ZBED1 ZBTB2 ZBTB35 ZC3H14 ZC3H18 ZC3HAV1 ZDHHC2 ZDHHC8 ZDHHC9 ZFPL1 ZFTA ZFTRAF1 ZFYVE26 ZKSCAN2 ZMIZ1 ZMIZ2 ZMYM4 ZNF106 ZNF146 ZNF219 ZNF275 ZNF281 ZNF362 ZNF385A ZNF581 ZNF584 ZNF629 ZNF639 ZNF655 ZNF692 ZNF703 ZNF707 ZNF746 ZNF800 ZNFX1 ZNG1A ZSCAN20 ZSWIM6 ZSWIM8 ZWINT ZYG11A ZYX

Column: elife-98166-supp3.xlsx-Overlapped_genes_with_Yang-Unnamed_1
Genes (1557): AAAS AAR2 AARS1 ABHD14A ABHD14B ABHD17A ABHD3 ACACB ACAD10 ACAP3 ACLY ACOT1 ACOT2 ACOT8 ACTB ACTG1 ACTN4 ACTR10 ACTR2 ACVR2A ADAM15 ADAR ADCY9 ADGRB1 ADNP ADRM1 AGAP1 AGAP3 AGPS AGRN AHDC1 AHNAK AHRR AIG1 AIP AJUBA AKAP12 AKAP8 AKIRIN1 AKNA AKR7A2 AKT2 ALDH16A1 ALDH18A1 ALDH5A1 ALDOA ALG1 ALG3 ALYREF AMBRA1 AMFR AMH ANAPC5 ANKH ANKHD1 ANKRD10 ANKRD11 ANKRD17 ANKRD9 ANO6 ANXA2 ANXA5 AP2A2 AP2M1 AP2S1 AP3D1 AP5B1 AP5Z1 APAF1 APEH APLP1 APLP2 APRT ARAF ARAP1 ARF1 ARHGAP11A ARHGAP33 ARHGDIA ARHGEF11 ARHGEF12 ARID1A ARID1B ARL4D ARMH3 ARPC1A ARPC1B ARPC5L ARPIN-AP3S2 ARRB2 ASAP2 ASB6 ASPNAT ASS1 ATAD2 ATAT1 ATF4 ATG13 ATG14 ATG2A ATG4D ATMIN ATN1 ATP13A2 ATP1B3 ATP5F1B ATP5F1D ATP5F1E ATP5MF-PTCD1 ATP6AP2 ATP6V0B ATP6V0C ATP6V0E1 ATXN2L AUP1 AVPI1 B3GALNT2 B4GALT3 BAG6 BAP1 BAX BBS4 BCAP31 BCAR1 BCL7C BCOR BFAR BMP1 BMP2 BMP8B BMS1 BNIP3 BRAT1 BRCA1 BRD2 BRD4 BRI3BP BRSK2 BTBD2 BUB3 C1QL1 C1orf122 C4A C6orf136 C6orf62 C9orf78 CABIN1 CABLES1 CALR CALU CAMK2N1 CAMKK2 CAMSAP1 CAMTA1 CAPN7 CAPZB CARM1 CASKIN2 CBARP CC2D1B CCDC51 CCN1 CCND1 CCNL2 CCNY CCT3 CCT5 CCT6A CD151 CD55 CD9 CDC42EP1 CDC42EP2 CDC42EP4 CDH2 CDH23 CDIP1 CDIPT CDK1 CDK12 CDK13 CDK5RAP3 CDKN2A CDT1 CDV3 CEBPB CELSR3 CENPB CENPV CEP104 CEP170B CEP350 CERCAM CERK CFD CFL1 CHCHD10 CHCHD3 CHD3 CHP1 CHPF CHST3 CHTOP CIC CILK1 CINP CITED2 CKAP5 CKB CKS1B CLCN7 CLIC1 CLK2 CLPP CLPTM1 CLTA CLTC CLU CLUH CNBP CNN2 CNNM3 CNOT1 CNOT3 CNTROB COA4 COG8 COL18A1 COL4A1 COL4A2 COL4A5 COLGALT1 COMMD4 COPS5 COPS6 COPS7A COQ10A COQ6 COQ8B COTL1 COX4I1 COX5B COX6B1 CPE CPSF1 CPSF4 CPT1A CRAMP1 CREB3L2 CREBBP CREG1 CRKL CRTAP CRTC3 CRY1 CS CSNK1D CSNK1E CSNK1G2 CTBP1 CTDSP2 CTNNB1 CTNNBL1 CTSB CTSD CTU2 CUEDC1 CUL9 CUX1 CYB561 CYLD CYTH1 DAGLA DBF4B DBI DBNL DCAF10 DCAF12 DCBLD1 DCTN1 DCXR DDA1 DDB1 DDOST DDR1 DDX1 DDX17 DDX19A DDX20 DDX39A DDX3X DDX46 DDX56 DDX59 DEAF1 DENND10 DENND4B DESI1 DGKD DGKZ DHCR24 DHFR DHRS3 DHTKD1 DHX16 DHX30 DHX33 DHX8 DLAT DLD DLST DMAC2 DMD DNA2 DNAH14 DNAJC10 DNAJC14 DNAJC21 DNAJC30 DNAJC7 DNM2 DNMT3B DOHH DOLK DPP9 DTX2 DUSP5 DUSP9 DVL1 DYM DYNC1H1 E2F3 E2F4 E2F5 E2F8 ECE1 ECH1 ECHS1 ECI1 ECI2 EED EEF1A2 EEF1B2 EEF1D EEF1G EFNB1 EFR3A EGLN1 EHBP1L1 EHD4 EHMT1 EI24 EIF1 EIF2AK1 EIF2AK4 EIF2B5 EIF2S2 EIF2S3 EIF3B EIF3C EIF3CL EIF3L EIF3M EIF4A1 EIF4G2 EIF5A ELAC2 ELK1 ELOB ELOVL1 EMC1 EML3 ENO1 ENTPD4 ENTR1 EP400 EPAS1 EPB41L4B EPHB4 EPN2 EPRS1 ERCC2 ERFE ERGIC1 ERGIC3 ERH ESPL1 ESYT2 ETF1 ETHE1 ETS2 EWSR1 EXO1 EXOC3 EXOC6 EXOC7 EXTL3 EYA3 EYA4 EZR F11R FAABTP FADS1 FADS2 FADS3 FAF1 FAF2 FAHD1 FAM107B FAM120AOS FAM162A FAM168B FAM20B FAM217B FAM3A FANCD2 FANCI FARP1 FARP2 FASN FASTK FASTKD4 FAU FBLN1 FBN2 FBXL14 FBXL18 FBXL6 FBXO22 FBXW5 FBXW9 FERMT2 FGD1 FGFR4 FGFRL1 FIBP FIG4 FKBP10 FLAD1 FLCN FLII FLNA FLNB FLOT1 FOCAD FOXK1 FOXO1 FOXRED2 FSTL3 FTL FUOM FURIN G6PD GAA GABARAPL1 GALE GALM GALNS GANAB GAPDH GARS1 GATA4 GATA6 GATD1 GBF1 GCDH GCN1 GDF1 GEMIN5 GET3 GFUS GGT7 GHITM GID8 GIGYF1 GIPC1 GJC1 GLB1 GLCCI1 GLMP GMPS GNAI1 GNAS GNB5 GNE GNPAT GOLPH3 GORASP1 GORASP2 GOT2 GPAA1 GPATCH1 GPC1 GPCPD1 GPI GPR108 GPR137 GPX1 GPX4 GRB2 GRIN2D GRK6 GRN GSK3A GSTCD GSTM3 GSTZ1 GTF2IRD1 GTPBP1 GTPBP6 GTSE1 GUSB GYPC H1-0 H1-2 H3-3B HACE1 HADHB HARS1 HCFC1 HCN2 HDAC2 HDDC3 HDGF HDHD5 HDLBP HEATR6 HECTD1 HECTD4 HEXB HIKESHI HINT1 HINT2 HK2 HMG20B HMGA1 HMGN2 HNRNPA0 HNRNPA1 HNRNPA1L2 HNRNPC HNRNPD HNRNPF HNRNPH1 HNRNPK HNRNPM HNRNPUL1 HOXC9 HPRT1 HSD17B14 HSF1 HSP90AB1 HSP90B1 HSPA5 HSPB1 HUWE1 HYI HYOU1 IARS1 IARS2 ID1 IDH1 IDS IER5L IFITM1 IFRD2 IGF1R IGF2R IL6ST IMPDH1 IMPDH2 INF2 INO80 INO80E INPP4A INPPL1 INSIG1 INTS1 INTS14 INTS3 IP6K1 IPO5 IQGAP3 IQSEC1 IRAK1 IRF2BP2 IRF2BPL ISCA1 ISG15 ITGB1 ITGB1BP1 ITM2B ITPR3 ITPRID2 JAG2 JARID2 JOSD1 JPT2 JTB JUNB JUND KANK2 KAT8 KATNB1 KBTBD2 KCTD1 KCTD15 KCTD2 KCTD3 KDELR1 KDM2A KHSRP KIAA0319L KIAA1191 KIF1B KIF26A KIF2C KIF5B KLC2 KLC3 KLF5 KLHDC2 KLHL12 KLHL25 KLHL29 KMT5A KPNB1 KRT18 KRT8 KTN1 KXD1 LAMA5 LAMB1 LAMC1 LAMTOR1 LARP1 LARP4B LARS2 LASP1 LDHB LEMD2 LETM1 LGALS3BP LGR4 LHPP LIFR LIMK2 LLGL1 LLGL2 LMAN1 LMAN2 LMNA LMO4 LONP1 LONP2 LOXL2 LRFN4 LRP1 LRP11 LRP4 LRP5 LRP8 LRPPRC LRRC42 LRRC58 LRSAM1 LSM14A LSM4 LTBP3 LTBP4 LUC7L2 LY6E LY6G5B LZTS2 M6PR MACF1 MACROH2A1 MAD2L1 MAEA MAF1 MAGI3 MAN1B1 MAN2B1 MAN2C1 MANBAL MAP2K1 MAP2K5 MAP3K20 MAPK3 MAPK8IP1 MAPK8IP3 MAPKAP1 MARK4 MAT2A MAU2 MAVS MAZ MBD2 MBTPS2 MCAM MCFD2 MCM2 MCM3AP MCM6 MCM7 MCOLN1 MDH2 MDM4 MEAF6 MED10 MED12 MED13 MED24 MEGF8 MESD MET METAP2 METRN METTL16 METTL3 MFN2 MFSD1 MFSD12 MFSD2A MGAT1 MGAT2 MGAT4B MGAT5 MIA3 MIB1 MIB2 MICAL3 MICOS13 MICU1 MICU2 MID1IP1 MIDN MIF MINK1 MKRN1 MLLT3 MLST8 MMP15 MMS19 MOB3A MOCOS MON1A MON2 MOV10 MPRIP MPST MROH1 MRPL12 MRPL17 MRPL23 MRPL24 MRPL3 MRPL34 MRPL46 MRPL53 MRPS11 MRPS15 MRPS16 MRPS2 MRPS22 MRPS25 MRPS7 MRTFA MSL1 MSN MSTO1 MTAP MTCH1 MTCL1 MTFP1 MTG1 MTHFD1L MTHFD2 MTR MTRFR MTSS2 MUS81 MVB12A MVD MVP MXRA7 MYBL2 MYG1 MYH3 MYH9 MYO10 MYO18A MYO1E MYPOP NAA10 NAA35 NAAA NABP2 NADSYN1 NAP1L1 NAP1L4 NAPRT NBEAL1 NBEAL2 NBR1 NCAPD2 NCDN NCKIPSD NCOR1 NCOR2 NDUFA12 NDUFA8 NDUFAF8 NDUFB10 NDUFB11 NDUFB7 NDUFB9 NDUFS3 NDUFS8 NDUFV1 NECAP2 NECTIN2 NEDD4L NEK4 NEK7 NELFB NELFCD NELFE NETO2 NEU1 NF2 NFE2L1 NFIC NFYA NFYB NHSL3 NIBAN2 NID2 NIPSNAP1 NIT1 NME1 NOC2L NOL7 NOL8 NOTCH1 NPAS1 NPAS2 NPC2 NPLOC4 NR2C2 NR3C1 NRARP NSD1 NSUN2 NT5C3B NT5DC2 NUCB1 NUDT19 NUDT21 NUDT5 NUP188 NUP205 NUP210 NUP43 NUTF2 NVL NXF1 OCEL1 ODC1 ORMDL3 OSBPL8 OSGIN2 OTUD5 OXA1L OXLD1 OXSR1 P3H1 P4HB PABIR2 PABPC1 PABPC4 PABPN1 PACS2 PAIP1 PAK2 PALS2 PAM PAM16 PAN3 PAQR6 PARD3 PARP6 PATJ PAWR PAXX PC PCBP2 PCED1A PCK2 PCM1 PCNT PCNX3 PCOLCE PCSK6 PCSK7 PDAP1 PDCD6 PDE7A PDHB PDIA3 PDIA4 PDLIM7 PDS5A PDXK PDZD8 PEA15 PEF1 PELP1 PET100 PEX26 PFDN1 PFDN2 PFDN4 PFKM PFN1 PGAM1 PGAP2 PGK1 PHAX PHB2 PHF14 PHF19 PHF5A PHF8 PHGDH PHLDA3 PHYHD1 PI4K2B PI4KA PIEZO1 PIGG PIGO PIGQ PIH1D1 PIK3R2 PIKFYVE PIM1 PIM3 PIP4P1 PITPNM1 PJA1 PKDCC PKM PLAT PLAUR PLCD3 PLCG1 PLD3 PLEC PLEKHG4 PLEKHH3 PLEKHO1 PLIN3 PLOD2 PLOD3 PLXNA1 PLXNA3 PLXNB2 PLXND1 PMEPA1 PNKD PNPLA2 POFUT1 POFUT2 POLD2 POLE POLE3 POLM POLQ POLR2B POLR3E POMT2 PPDPF PPIB PPIC PPIE PPIF PPM1F PPM1G PPME1 PPP1CA PPP1CB PPP1R10 PPP1R13L PPP1R14B PPP1R26 PPP1R35 PPP1R37 PPP2CA PPP2R3B PPP2R5B PPP2R5C PPP2R5D PPP6R1 PRADC1 PRDM4 PRDX3 PRDX5 PRDX6 PRICKLE3 PRKCA PRKCZ PRKDC PRMT5 PRNP PROSER1 PRPF40B PRRC2A PRUNE1 PSAP PSIP1 PSMA6 PSMB1 PSMB5 PSMD2 PSMD3 PSMD4 PSMD8 PSME3 PSPH PTBP1 PTEN PTGES2 PTGES3 PTMA PTMS PTP4A1 PTPN11 PTPN13 PTPN4 PTPRF PTPRK PTTG1IP PUF60 PVR PWP2 PXDN PXN QARS1 QKI QPCTL QSOX1 QSOX2 R3HDM4 RAB11FIP3 RAB11FIP5 RAB1B RAB2B RABGGTB RABL6 RACK1 RAD21 RAD23A RADIL RALA RALY RANBP9 RAPGEF1 RASEF RAVER1 RB1CC1 RBBP8 RBL1 RBM14 RBM27 RBM38 RBSN RCC1 RCC2 RCCD1 RCN1 RCOR1 REEP4 REEP6 REPIN1 RERE RFC2 RFT1 RFX1 RFX2 RFX5 RGMB RHBDD1 RHOA RHOB RHOBTB3 RHOF RHOT2 RIPOR1 RMI2 RMND5B RNASEH2A RNF11 RNF126 RNF130 RNF138 RNF167 RNF169 RNF213 RNF4 ROCK1 RPL11 RPL12 RPL13 RPL14 RPL15 RPL18A RPL23A RPL26 RPL26L1 RPL27 RPL27A RPL28 RPL29 RPL3 RPL30 RPL31 RPL32 RPL35 RPL36 RPL37 RPL38 RPL4 RPL5 RPL6 RPL7 RPL7A RPL8 RPRD2 RPS10 RPS11 RPS13 RPS15 RPS17 RPS19 RPS2 RPS20 RPS23 RPS25 RPS27L RPS28 RPS29 RPS3 RPS5 RPS6 RPS6KB2 RPS7 RPS9 RPSA RRAS RRAS2 RREB1 RRP12 RTN3 RXRB RXYLT1 RYK S100A10 SAFB2 SAMD1 SAMD11 SAPCD2 SARM1 SARS1 SART1 SATB2 SCAI SCAP SCARB1 SCD SCMH1 SCO1 SCRIB SCYL1 SDF4 SDHA SDHAF1 SDHC SEC11A SEC13 SEC16A SEC24B SEC24C SEC31A SELENOI SELENOW SEMA4D SERBP1 SERINC3 SERP1 SERPINB6 SERPINH1 SESN3 SET SETD1A SEZ6L2 SF1 SF3B1 SF3B2 SF3B5 SFI1 SFPQ SFXN1 SFXN3 SGPP1 SGTB SH3BP5 SH3KBP1 SH3PXD2A SHB SHC1 SHCBP1 SHMT2 SHTN1 SIK1 SINHCAF SKIC8 SKP1 SLAIN2 SLC1A5 SLC25A23 SLC25A39 SLC25A6 SLC27A4 SLC2A11 SLC35A4 SLC35B4 SLC35C1 SLC35F5 SLC35F6 SLC35H1 SLC39A1 SLC39A14 SLC3A2 SLC46A1 SLC4A1AP SLC4A2 SLC6A8 SLC7A5 SLX4 SMAD3 SMARCA4 SMARCB1 SMARCD2 SMC1A SMG1 SMG5 SMOX SNRNP200 SNRPB SNRPD1 SNRPE SNRPG SNTA1 SNX15 SNX17 SNX18 SP3 SPAST SPATA2L SPATC1L SPEN SPG7 SPHK1 SPINDOC SPIRE2 SPNS1 SPPL2B SPPL3 SPTBN1 SPTBN2 SPTBN4 SQSTM1 SRP68 SRP9 SRPRB SRRT SRSF1 SRSF11 SRSF5 SRSF6 SRSF7 SS18L1 SS18L2 SSBP4 SSR1 SSR3 SSR4 SSRP1 ST6GALNAC4 STAT5B STAU1 STC2 STEEP1 STIP1 STK32C STRAP STRN4 STT3B STUB1 STX12 STX16 STXBP3 SUDS3 SULF2 SUMF2 SUMO1 SUPT6H SUPT7L SYAP1 SYNE2 SYT7 SYVN1 TACO1 TADA3 TAF10 TAF13 TAF1C TAF4 TAF7 TAGLN2 TALDO1 TAOK2 TAP1 TARBP2 TARDBP TARS1 TBC1D12 TBC1D4 TBCA TBKBP1 TBL1X TBX1 TCF25 TCF3 TCFL5 TCOF1 TCP1 TCP11L1 TDRKH TEAD1 TECPR1 TECR TENT4A TERF1 TESK2 TFDP1 TFRC TGFB1 TGIF1 TGOLN2 THAP11 THAP12 THEM4 THOC7 THOP1 TICRR TIMCC TIMM8A TIPIN TJAP1 TK1 TKFC TLE2 TLE3 TLE5 TLNRD1 TM9SF4 TMED9 TMEM106C TMEM109 TMEM115 TMEM127 TMEM131 TMEM160 TMEM165 TMEM201 TMEM205 TMEM209 TMEM219 TMEM245 TMEM43 TMEM64 TMEM98 TMPO TMSB10 TNFRSF1A TNKS2 TNPO1 TNRC6A TOB1 TOMM20 TOP1MT TOP2A TOP3A TPM1 TPM3 TPP2 TPRN TRAF4 TRAF7 TRAM1 TRAP1 TRAPPC5 TRIB3 TRIM24 TRIM28 TRIM37 TRIM8 TRIO TRIP6 TRMT1 TRPT1 TSC22D1 TSG101 TSN TSPAN4 TSPO TTL TTLL5 TTYH3 TUBA1B TUBA4A TUBB TUBB4B TUBGCP2 TUBGCP6 TUFM TXN TXN2 TXNDC5 TXNRD1 TYSND1 U2AF2 UBA1 UBALD1 UBB UBE2Q2 UBE2S UBE2Z UBE3C UBL7 UBQLN4 UBR4 UBXN2A UBXN6 UCP2 UFD1 UGGT1 UHRF2 UIMC1 ULK2 UNC119 UNC5B UNK UNKL UPF1 UQCRB UQCRFS1 URI1 URM1 USF2 USP11 USP15 USP19 USP22 USP24 USP34 USP48 USP5 UVRAG VARS1 VASP VAT1 VCL VPS25 VPS26B VPS35 VPS4A WARS1 WASL WDR13 WDR27 WDR45 WDR45B WDR90 WIZ WNK1 WRAP73 XBP1 XPO5 XRCC1 XRCC5 XRCC6 XYLT2 YAP1 YARS1 YBX3 YIPF4 YJU2B YTHDC2 YTHDF1 YWHAE YWHAZ YY1 ZBED1 ZBTB2 ZBTB35 ZC3H14 ZC3H18 ZC3HAV1 ZDHHC2 ZDHHC8 ZDHHC9 ZFPL1 ZFTA ZFTRAF1 ZFYVE26 ZKSCAN2 ZMIZ1 ZMIZ2 ZMYM4 ZNF106 ZNF146 ZNF219 ZNF275 ZNF281 ZNF362 ZNF385A ZNF581 ZNF584 ZNF629 ZNF639 ZNF655 ZNF692 ZNF703 ZNF707 ZNF746 ZNF800 ZNFX1 ZNG1A ZSCAN20 ZSWIM6 ZSWIM8 ZWINT ZYG11A ZYX

Column: elife-98166-supp3.xlsx-Overlapped_genes_with_Zhang-Supplementary_file_3c_Overlapped_genes_with_Zhang_et_al
Genes (217): ABHD14B ABHD17A ACAD10 ADAM11 ADCY1 AGO1 AKT2 ALDH16A1 AMH ANGEL1 APBB3 ARHGEF25 ARID1A ARL6IP4 ATG16L1 B9D1 BAG6 BBS4 BCOR BNIP3 BPNT1 BUB3 CABIN1 CALM3 CAMK2N1 CCDC167 CDIP1 CDK5RAP3 CEP170B CHCHD10 CHD3 CINP CITED1 CLPTM1 COL18A1 COL4A1 COL4A5 COMMD1 COQ8B CS CSDE1 CTSA CTSD CUX1 DBNL DDAH2 DESI1 DFFB DGCR8 DHRS7 DHX33 DMAC2 DNAJC30 DYNC1H1 E2F5 EDC3 EEF1D EHD4 EHMT1 EIF2S3 EIF4B ELAC2 ENGASE EOLA1 EP400 EPHB4 ETF1 EVI5L EXD2 EXO1 EXOC7 FAM107B FANCA FBXL6 FBXW9 FGD1 FGFR4 FKBP10 FURIN FYN GINS4 GIPC1 GLB1 GNAS GPR137 GRB2 GTF2I HDGF HDLBP HOXB7 HYI IARS1 IFT27 IGBP1 INTS1 INTS3 KIF5B KLC2 KPTN KREMEN1 LARP4B LDLR LMAN1 LONP2 LRCH3 LZTS2 MACF1 MAP2K1 MAPK12 MAPK3 MARCKSL1 MCFD2 MED12 MICOS13 MLLT3 MMS19 MRPS25 MVD NBEAL2 NCDN NCOR1 NDUFB7 NECTIN2 NELFB NIBAN2 NME1-NME2 NPLOC4 NT5DC2 NUDT3 NUP210 OGFOD3 OSBPL8 P3H1 PABPC1 PAK2 PAN2 PC PCNT PCSK7 PEF1 PET100 PEX5 PHF14 PIGG PIK3R2 PIP4K2B PLCG1 PLD3 PLTP PNPLA2 POLE POLR2A PPM1G PPP6R2 PRKCZ PTDSS2 PTPN13 PTPRF PWP2 PXDN RAB15 RABL6 RALA RALGDS RCN1 REEP6 RMI2 RPS2 RPS29 RPS6KB2 RPSA RPSA2 RTN3 SAMD11 SCMH1 SCO1 SCRN1 SELENON SFI1 SH3BP5 SHPK SLC10A3 SLC22A23 SLC25A39 SLC25A6 SLC35B4 SMG7 SNRNP200 SPG21 SPG7 SRRT STK32C SUDS3 SZRD1 TADA2A TAP1 TARBP2 TIMM50 TIPIN TJAP1 TMEM138 TMEM219 TRAF7 TSR1 TTLL3 TUBGCP6 USP22 UVRAG WDR54 WIZ XYLT2 YY1 ZC3H18 ZC3H7B ZDHHC8 ZNF3 ZNF692

Column: elife-98166-supp3.xlsx-Overlapped_genes_with_Zhang-Unnamed_1
Genes (213): ABHD14B ABHD17A ACAD10 ADAM11 ADCY1 AGO1 AKT2 ALDH16A1 AMH ANGEL1 APBB3 ARHGEF25 ARID1A ARL6IP4 ATG16L1 B9D1 BAG6 BBS4 BCOR BNIP3 BPNT1 BUB3 CABIN1 CALM3 CAMK2N1 CCDC167 CDIP1 CDK5RAP3 CEP170B CHCHD10 CHD3 CINP CITED1 CLPTM1 COL18A1 COL4A1 COL4A5 COMMD1 COQ8B CS CSDE1 CTSA CTSD CUX1 DBNL DDAH2 DESI1 DFFB DGCR8 DHRS7 DHX33 DMAC2 DNAJC30 DYNC1H1 E2F5 EDC3 EEF1D EHD4 EHMT1 EIF2S3 EIF4B ELAC2 ENGASE EOLA1 EP400 EPHB4 ETF1 EVI5L EXD2 EXO1 EXOC7 FAM107B FANCA FBXL6 FBXW9 FGD1 FGFR4 FKBP10 FURIN FYN GINS4 GIPC1 GLB1 GNAS GPR137 GRB2 HDGF HDLBP HOXB7 HYI IARS1 IFT27 IGBP1 INTS1 INTS3 KIF5B KLC2 KPTN KREMEN1 LARP4B LDLR LMAN1 LONP2 LRCH3 LZTS2 MACF1 MAP2K1 MAPK12 MAPK3 MARCKSL1 MCFD2 MED12 MICOS13 MLLT3 MMS19 MRPS25 MVD NBEAL2 NCDN NCOR1 NDUFB7 NECTIN2 NELFB NIBAN2 NME2 NPLOC4 NT5DC2 NUDT3 NUP210 OGFOD3 OSBPL8 P3H1 PABPC1 PAK2 PAN2 PC PCNT PCSK7 PEF1 PET100 PEX5 PHF14 PIGG PIK3R2 PLCG1 PLD3 PLTP PNPLA2 POLE POLR2A PPM1G PPP6R2 PRKCZ PTDSS2 PTPN13 PTPRF PWP2 PXDN QARS1 RAB15 RABL6 RALA RALGDS RCN1 REEP6 RMI2 RPS2 RPS29 RPS6KB2 RPSA RTN3 SAMD11 SCMH1 SCO1 SCRN1 SELENON SFI1 SH3BP5 SLC10A3 SLC22A23 SLC25A39 SLC25A6 SLC35B4 SMG7 SNRNP200 SPG21 SPG7 SRRT STK32C SUDS3 SZRD1 TAP1 TARBP2 TIMM50 TIPIN TJAP1 TMEM138 TMEM219 TRAF7 TSR1 TTLL3 TUBGCP6 USP22 UVRAG WDR54 WIZ XYLT2 YY1 ZC3H18 ZC3H7B ZDHHC8 ZNF3 ZNF692
